Paper: PMC9470639
Source: Rummagene, which extracts columns of genes from supplementary tables. Genes are given as human symbols even where the study used another organism, and not in the table's order.

Column: 432_2022_4019_MOESM1_ESM.docx-0-Supplementary_Table_S1_ColoCarta_panel_genes_and_mutations
Caption: Supplementary file1 (DOCX 132 KB)
Genes (6): BRAF HRAS KRAS MET NRAS PIK3CA
